Paper: PMC8556341
Gene lists read by software from the paper's tables and supplementary files (Rummagene). Names were converted to human gene symbols, whatever the organism studied; row order is not kept.

Column: 41598_2021_706_MOESM3_ESM.xlsx-Table_S2A-Unnamed_4
Caption: DEG lists, and the most significantly affected pathways are presented in Fig. 5, Table **S2**  Supplementary Information 3
Genes (11): CCNB1, CDC20, DPYD, EXOC4, FASN, INSIG1, PCK1, PLK1, PRKG1, PTPRG, SCD

Column: 41598_2021_706_MOESM3_ESM.xlsx-Table_S2B-Unnamed_4
Caption: DEG lists, and the most significantly affected pathways are presented in Fig. 5, Table **S2**  Supplementary Information 3
Genes (12): AREG, BBC3, CDKN1A, FLNA, FOSL1, GADD45A, GDF15, ITGAM, NR4A1, PLAU, STOM, TNFRSF10C

Column: 41598_2021_706_MOESM2_ESM.xlsx-Table_S1A_-_Cisplatin_vs_PBS-Table_S1A_List_of_genes_differentially_expressed_in_response_to_cisplatin
Caption: We compared the differentially expressed genes (DEGs) induced by cisplatin (Table **S1**)  Supplementary Information 2
Genes (60): ABCA12, AEN, ANXA1, AQP1, AREG, BBC3, BCAS3, CA9, CCNB1, CCNB2, CDC20, CDKN1A, CENPE, CENPF, DPYD, EXOC4, FASN, FLNA, FOSL1, GADD45A, GDF15, IER5, INSIG1, ITGAM, KCNQ1, KIF14, KIF20A, KRT17, MACROD2, MDFI, MSRA, MUC2, NAALADL2, NDRG1, NR4A1, PARD3B, PCK1, PCSK9, PI3, PIF1, PLAU, PLK1, PRKG1, PRKN, PSRC1, PTPRG, PTTG1, SAPCD2, SCD, SERTAD1, SLC28A2, SLC39A11, SLC4A4, STOM, TENT5A, TGFBI, TNFRSF10C, TRIM22, TRIM29, TROAP

Column: 41598_2021_706_MOESM2_ESM.xlsx-Table_S1B_-_paclitaxel_vs_DMSO-Table_S1B_List_of_genes_differentially_expressed_in_response_to_paclitaxel
Caption: We compared the differentially expressed genes (DEGs) induced by cisplatin (Table **S1**)  Supplementary Information 2
Genes (1274): ABCA2, ABCC1, ABCC6, ABCE1, ABCG1, ABHD3, ABRACL, ACAT1, ACE2, ACHE, ACKR4, ACOT1, ACP2, ACSL1, ACTB, ACTG1, ACTL6A, ACTN4, ADAM15, ADCK1, ADCY3, ADCY9, ADGRE5, ADGRG6, ADGRG7, ADISSP, ADM2, ADRA2C, AGMAT, AGO2, AGPAT5, AHCY, AK2, AK4, AKR1C1, AKR1C2, ALDH1L2, ALDOA, ALDOB, ALDOC, ALG2, ALG3, ALYREF, AMACR, AMPD2, ANAPC1, ANGPTL1, ANGPTL4, ANKRD37, ANKZF1, ANLN, ANO1, ANP32A, ANP32B, ANP32E, ANXA2, ANXA9, AOC1, AP3M2, APOBEC3B, APOBEC3F, APOBEC3G, APOL6, APRT, AQP3, AQP5, ARHGAP11A, ARHGAP19, ARHGAP33, ARHGAP44, ARHGEF2, ARHGEF39, ARID5A, ARL6IP1, ARLN, ARMCX3, ARSA, ARSD, ASF1B, ASIC1, ASPH, ATAD2, ATAD3A, ATAD5, ATF3, ATG16L2, ATP10B, ATP10D, ATP13A3, ATP13A4, ATP5MC1, AUNIP, AURKA, AXL, B2M, BAAT, BAMBI, BARD1, BBC3, BCAS1, BCAT2, BCL2L12, BCO1, BDKRB2, BHLHA15, BIRC3, BLM, BMF, BNIP3L, BNIP5, BRCA1, BRI3, BRI3BP, BRIP1, BTC, BTN2A2, BTN3A1, BTN3A2, BTN3A3, BUB1B, BUB3, BZW1, C18orf54, C1QBP, C2, C21orf58, C3, C4BPA, C4orf46, C8orf33, C9orf152, CA13, CA9, CACNG8, CAD, CADPS2, CALB2, CAPN8, CARD14, CARD16, CASP10, CASP4, CASP7, CBFB, CBX3, CBX4, CBX5, CCDC149, CCDC150, CCDC18, CCDC183, CCDC40, CCDC69, CCDC85B, CCDC88A, CCDC92, CCDC9B, CCL15, CCNE2, CCNF, CCPG1, CCRL2, CCT2, CCT5, CCT7, CCT8, CD109, CD274, CD320, CD74, CDC25A, CDC25B, CDC25C, CDC45, CDC6, CDC7, CDCA2, CDCA3, CDCA4, CDCA5, CDCA7, CDCA7L, CDCA8, CDHR5, CDK2, CDKN2B, CDKN2C, CDKN3, CDT1, CEACAM6, CEBPD, CEMIP, CENPA, CENPF, CENPH, CENPI, CENPK, CENPM, CENPN, CENPO, CENPP, CENPQ, CENPU, CENPV, CENPW, CENPX, CEP128, CEP152, CEP72, CEP78, CFB, CFI, CFLAR, CHAC1, CHAF1A, CHAF1B, CHEK1, CHEK2, CHPF, CHTF18, CIP2A, CIT, CKAP5, CKS1B, CLCN7, CLDN2, CLDN23, CLDN4, CLIC6, CLSPN, CLTRN, CMTM4, CMTR1, COL16A1, COL5A3, COL9A2, COLGALT1, COPG2, COPS3, COQ10A, CORO1C, COX8A, COXFA4L2, CPAP, CPEB2, CRIP2, CRYBG1, CSE1L, CSF1, CSRNP2, CSTF2, CTNNAL1, CTNS, CTPS1, CTSA, CTSO, CTSS, CTSV, CX3CL1, CXCL16, CXCL17, CXCR4, CXXC5, CYB5R2, CYC1, CYFIP2, CYLD, CYP1A1, CYP2C9, CYP4V2, CYP4X1, DARS1, DARS2, DAZAP1, DBN1, DCK, DCLRE1B, DCTPP1, DDAH1, DDC, DDIAS, DDIT3, DDX11, DEK, DENND2B, DEPDC1, DEPDC1B, DERL3, DHFR, DHRS11, DHRS12, DHRS2, DHRS4, DHRS4L2, DHRS9, DHX15, DHX58, DIAPH3, DKC1, DNA2, DNAAF5, DNAH6, DNAJB2, DNAJB9, DNAJC9, DNMT1, DONSON, DOT1L, DPY19L1, DRAM1, DRD2, DSCC1, DSN1, DTL, DTX3L, DTYMK, DUOX2, DUOXA2, DUSP10, DUSP16, DUSP3, DUSP6, DUSP8, DUT, DYNC2I1, DYNC2I2, E2F1, E2F2, E2F7, E2F8, EBPL, ECT2, EDEM2, EEF1B2, EEPD1, EFCAB5, EFNA3, EGLN3, EGR1, EHBP1L1, EHD4, EIF1AX, EIF2AK3, EIF3B, EIF3I, EIF4E, EIF5A, EME1, EML4, EMP2, ENO1, ENO2, ENOSF1, ENTPD8, ENTREP1, EPB41L2, EPHB3, ERAP1, ERCC6L, ERO1A, ESCO2, ETFB, ETV4, ETV5, EXO1, EXOC3L4, EXOSC2, EXOSC5, EZH2, F12, FABP5, FAM111B, FAM13A, FAM161A, FAM162A, FAM174B, FAM219A, FAM76A, FANCA, FANCD2, FANCG, FANCI, FARSB, FBL, FBXO5, FCHO1, FEN1, FERMT1, FGFR4, FH, FICD, FIGNL1, FIRRM, FKBP10, FKBP5, FLCN, FLNB, FLRT3, FOS, FOSB, FOXM1, FOXQ1, FREM2, FRMD3, FRY, FSTL3, FUT6, GABARAPL1, GADD45G, GAPDH, GART, GAS2L3, GBA1, GBE1, GCAT, GCC1, GCNT4, GDF15, GEMIN4, GEN1, GGCT, GGH, GIMAP2, GINS1, GINS2, GINS3, GINS4, GJB3, GJC2, GLB1L2, GLMP, GMPR, GMPS, GNPNAT1, GOLGA8B, GPA33, GPD2, GPI, GPRIN2, GPSM2, GRB10, GRINA, GRN, GSDMB, GSDMD, GSTA1, GSTCD, GTF3A, GTPBP2, GTPBP3, GUCY2C, GULP1, H2AC6, H2AX, H2AZ1, H2AZ2, H2BC21, H2BC5, HABP2, HASPIN, HAT1, HAUS1, HAUS5, HAUS8, HDAC1, HDHD5, HEG1, HELLS, HELZ2, HERPUD1, HFE, HGD, HIF1A, HILPDA, HIRIP3, HKDC1, HLA-A, HLA-C, HLA-DMA, HLA-DPA1, HLA-DPB1, HLA-DRA, HLA-DRB1, HLA-E, HLA-F, HLTF, HMBS, HMGA1, HMGB1, HMGB2, HMGB3, HMGN2, HMGN5, HMGXB4, HMMR, HNRNPA1, HNRNPA2B1, HNRNPA3, HNRNPAB, HNRNPC, HNRNPD, HNRNPK, HNRNPL, HNRNPM, HNRNPU, HPDL, HPRT1, HROB, HS1BP3, HSH2D, HSP90AB1, HSPA13, HSPD1, HTR3A, HYI, IARS2, ICAM1, ID1, IDH2, IDO1, IDUA, IER3, IER5L, IFI27, IFI44L, IFI6, IFIH1, IFIT1, IFIT5, IFRD1, IFT122, IFT56, IGFBP2, IGFBP4, IL1R2, IL32, ILF3, IMP4, IMPDH2, INCENP, INPP5J, IPO13, IPO5, IPO7, IPO9, IQCN, IQGAP3, IRAK2, IRF1, IRF7, IRF9, ITGA6, ITGAM, ITGB3BP, ITGB4, IVNS1ABP, IYD, JDP2, JUND, KALRN, KCNAB2, KHSRP, KIAA0040, KIAA0513, KIF11, KIF15, KIF18A, KIF20B, KIF22, KIF24, KIF3C, KIF4A, KLF2, KLHDC7A, KLHL24, KLK1, KLK6, KNSTRN, KNTC1, KPNA2, KPNB1, KRT18, KRT19, L2HGDH, LAMP3, LARGE1, LBR, LCK, LDHA, LFNG, LGALS3BP, LGALS9, LGALS9B, LGALS9C, LGALSL, LIG1, LIN9, LIPA, LMNB1, LMNB2, LOXL4, LRIG1, LRP4, LRP8, LRPPRC, LRRC19, LRRC31, LRRC45, LSM4, LSM5, LTBP1, LZTS3, MACO1, MAD2L1, MAF, MAN1A1, MAOB, MAP1LC3B, MAP2, MAP3K6, MAPK15, MARVELD3, MAT2A, MATCAP1, MBNL3, MCM10, MCM2, MCM3, MCM4, MCM5, MCM6, MCM7, MCM8, MCMBP, MCOLN1, MCUB, MDC1, MDK, MELK, METAP1, METAP2, METTL3, MGAT2, MIF, MIS18A, MIS18BP1, MKRN2OS, MMP7, MMS22L, MND1, MNS1, MOB3C, MOV10, MPC1, MPHOSPH9, MPZL2, MRPL11, MRPL24, MRPL37, MRTO4, MSH2, MSH6, MTBP, MTFR2, MTHFD1, MUC13, MUC20, MUC5B, MUC6, MUCL3, MX1, MX2, MYADM, MYB, MYBL1, MYBL2, MYC, MYCBP, MYD88, MYLIP, MYO19, MYO1A, MZT1, MZT2A, N4BP2L1, NAA50, NAB1, NAB2, NAGK, NAP1L1, NAPA, NASP, NAT10, NATD1, NCAPD2, NCAPD3, NCAPG2, NCAPH, NCAPH2, NCK2, NCMAP, NDC1, NDRG1, NEIL3, NEK6, NEMP1, NEU1, NEURL3, NEXN, NFIC, NFKBIA, NINJ1, NLE1, NLRC5, NME1, NME2, NMU, NOLC1, NOP14, NOP16, NOP56, NOP58, NOTCH3, NPM1, NPM2, NPM3, NPSR1, NR1I2, NR3C2, NRGN, NRM, NSD2, NT5C3A, NT5DC2, NTN4, NUB1, NUCKS1, NUCLEOLIN, NUDT1, NUDT21, NUP107, NUP153, NUP155, NUP188, NUP205, NUP210, NUP62CL, NUP85, NUSAP1, NXPH4, OAS1, ODAD1, ODC1, ODF2, OIP5, OLA1, OLFM2, OLFM4, ONECUT3, OPTN, ORC1, ORC6, OSGIN1, OSTM1, OTUD1, OXCT1, P4HA1, PA2G4, PACRG, PAICS, PAQR4, PARK7, PARP1, PARP10, PARP3, PARPBP, PASK, PAXIP1, PBLD, PBX3, PBXIP1, PCCB, PCDHB9, PCLAF, PCNA, PDGFA, PDK1, PDP1, PDSS1, PDZK1IP1, PEPD, PFAS, PFKFB3, PFKFB4, PFKL, PFKP, PFN1, PGAM1, PGAP1, PGGHG, PGK1, PGM1, PHF11, PHF19, PHKA2, PIF1, PIGU, PIGW, PIH1D1, PIK3IP1, PIK3R3, PIMREG, PINK1, PIWIL4, PKM, PKMYT1, PKN3, PKP2, PLA2G4C, PLAAT4, PLCL2, PLD3, PLEK2, PLEKHA2, PLEKHF1, PLEKHG1, PLK1, PLK4, PLOD2, PLP2, PLPP1, PLPP5, PLSCR1, PLXND1, PM20D2, PML, PNCK, PNP, PNPLA7, POC1A, POFUT4, POGLUT3, POLA1, POLA2, POLD1, POLD2, POLD3, POLE, POLE2, POLE3, POLQ, POLR1E, POP1, POU2F1, PPFIA4, PPIA, PPIC, PPIH, PPM1K, PPME1, PPP1R1B, PPP2R5B, PRC1, PRDX3, PRELID2, PRIM1, PRKDC, PRMT1, PRMT5, PROC, PRPS2, PRR11, PRR7, PRRT2, PRSS1, PRSS16, PRSS2, PRSS22, PRSS8, PRTFDC1, PSIP1, PSMC3IP, PSRC1, PTBP1, PTGER2, PTGES3, PTMA, PTPRB, PUS7, PXDC1, QNG1, QPRT, RAB24, RAB32, RABEPK, RACGAP1, RAD18, RAD21, RAD51, RAD51AP1, RAN, RANBP1, RASGRP3, RASSF4, RASSF6, RBBP7, RBCK1, RBFA, RBL1, RBM43, RCAN1, RCAN2, RCC1, RCCD1, RCOR2, RECQL4, RELB, RELT, RESF1, RETREG1, REXO5, RFC2, RFC3, RFC4, RFC5, RFLNA, RFWD3, RFX2, RGS10, RHOB, RIBC2, RIPK2, RMI1, RMI2, RNASE1, RNASEH2A, RND1, RNF103, RNF125, RNF183, RPA1, RPA3, RPL11, RPL12, RPL17, RPL21, RPL22, RPL23A, RPL26, RPL27A, RPL3, RPL32, RPL35, RPL4, RPL5, RPL6, RPL7, RPL7A, RPL9, RPS17, RPS18, RPS2, RPS23, RPS24, RPS27A, RPS3, RPS3A, RPS6KA3, RPS6KL1, RPS7, RPS8, RPSA, RRAGC, RRM1, RRM2, RRP1, RSL1D1, RSPH1, RTKN2, RTP4, RTTN, RUMY2, RUVBL1, RUVBL2, RWDD2A, S100A10, SAAL1, SACK1D, SAMD1, SAPCD2, SASS6, SCAMP5, SCFD2, SEC11C, SEC61A1, SECTM1, SEH1L, SELENOM, SELENOP, SELENOS, SELENOW, SEMA4B, SEMA6A, SERBP1, SERPINA4, SERPINB6, SERPINB7, SESN2, SFXN1, SFXN2, SGO1, SGO2, SGSH, SH3BP1, SHC2, SHCBP1, SHFL, SHISA5, SIGMAR1, SIVA1, SKA1, SKA2, SKA3, SKP2, SLAMF7, SLBP, SLC11A2, SLC12A7, SLC16A3, SLC16A5, SLC19A1, SLC25A5, SLC26A1, SLC26A11, SLC2A1, SLC2A12, SLC2A4RG, SLC2A6, SLC33A1, SLC35F6, SLC38A7, SLC39A4, SLC3A2, SLC43A3, SLC44A3, SLC45A3, SLC46A3, SLC49A4, SLC66A1, SLC6A8, SLC6A9, SLC7A7, SLC9A2, SLCO2B1, SLFN13, SLFN5, SMARCA4, SMC1A, SMC2, SMC3, SMC4, SMIM29, SMPD1, SNN, SNORC, SNPH, SNRPA, SNRPA1, SNRPB, SNRPD1, SNRPD2, SNRPE, SNRPF, SNX5, SOCS1, SOX4, SP100, SP110, SP140L, SPAG4, SPATS2L, SPC24, SPC25, SPDL1, SPINK1, SPSB2, SQSTM1, SRM, SRSF1, SRSF10, SRSF2, SRSF3, SSRP1, ST6GAL1, STAG3, STARD5, STAT2, STMN1, STX3, SULT2B1, SUPT16H, SUSD6, SUV39H1, SYNCRIP, SYNPO, SYT7, SYT8, TACC3, TAF15, TAF9B, TAGLN2, TAPBP, TAPBPL, TAX1BP3, TBC1D31, TBC1D9, TBCD, TBL1XR1, TCERG1, TCF19, TCN2, TCOF1, TCTA, TDP1, TDRD7, TEDC1, TEDC2, TFDP1, TFF3, TFRC, THOC2, THOC3, THOC7, THOP1, THSD7A, TICRR, TIMELESS, TIMP2, TIPE1, TIPIN, TK1, TLN2, TLR3, TM4SF20, TMEM107, TMEM132A, TMEM140, TMEM141, TMEM144, TMEM150A, TMEM176A, TMEM176B, TMEM201, TMEM229B, TMEM54, TMEM62, TMEM70, TMEM74B, TMEM86A, TMOD2, TMPO, TNF, TNFAIP1, TNFAIP2, TNFAIP3, TNFRSF13C, TNFRSF9, TNFSF10, TNFSF15, TNIK, TNNI2, TNS4, TOM1, TOMM20, TOMM40, TONSL, TOP2A, TOPBP1, TOR1B, TP53INP1, TP53INP2, TP73, TPI1, TPP1, TPR, TRA2B, TRABD2A, TRAFD1, TRAIP, TRAK1, TRANK1, TRAP1, TRIM21, TRIM29, TRIM38, TRIM5, TRIM56, TRIM69, TRIP13, TRPV6, TSC22D3, TSKU, TTF2, TTLL12, TUBA1A, TUBA1C, TUBA4A, TUBB2A, TUBB2B, TUBB4B, TUBGCP3, TYMP, TYMS, U2AF2, UBA2, UBA7, UBD, UBE2C, UBE2S, UBE2T, UBR7, UBXN10, UCHL5, UCK2, UGT1A1, UHRF1, UNG, UPK1B, USP1, VARS1, VPS18, VRK1, VSIG1, VSTM5, VWA5A, WDHD1, WDR12, WDR43, WDR45, WDR54, WDR62, WDR76, WDR81, WDR90, WEE1, WFDC2, WIPI1, XAF1, XBP1, XKR9, XPO1, XRCC2, XRCC3, XRCC6, YBX1, YIPF1, YWHAE, YWHAQ, ZBP1, ZC3H12C, ZC3HAV1L, ZDHHC14, ZFYVE26, ZGRF1, ZMAT1, ZMYND15, ZNF367, ZNF511, ZNF552, ZNF664-RFLNA, ZNF692, ZNF714, ZWILCH, ZWINT
